Gene lists read by software from the paper's tables and supplementary files (Rummagene). Names were converted to human gene symbols, whatever the organism studied; row order is not kept.

Genes (6): CASP9, BCL2, CASP3, GAPDH, AURKA, AURKB
Column: v1.xml-Table_1-Gene

Paper: PMC13800075
